Gene lists read by software from the paper's tables and supplementary files (Rummagene). Names were converted to human gene symbols, whatever the organism studied; row order is not kept.

Genes (19): RPS23, HTR1E, RPS13, RPS18, RPS17, RPS26, RPS24, RPS28, RPS19, RPS25, RPS15, RPS20, RPS27, RPS29, RPS16, RPS21, FAU, PSMD1, RPS5
Column: behavsci-14-01210.nxml-Table_3-No

Paper: PMC11673297
